Paper: PMC9263655 (part 2 of 3)
Gene lists read by software from the paper's tables and supplementary files (Rummagene). Names were converted to human gene symbols, whatever the organism studied; row order is not kept.

Column: mmc4.xlsx-AC092941_2-Prediction_catRAPID
Caption: Supplementary data 4
Genes (487): GIGYF2 C19orf67 ADGRG1 DDX27 CLCN1 RTN4 STK24 BCL11B RFC5 GRWD1 GRXCR2 SPATA31F3 EHMT2 DOK7 ZBED2 VPS9D1 EVI5 ZNF467 PRR29 CDKN2AIP HPS5 ABCB7 PDAP1 FAM163A GOLGA2 GJA5 PRPF38B HAX1 SLF2 PLEKHG5 CAPN15 CNKSR2 RASEF PITPNM1 ST18 PSEN2 SGIP1 PHF14 MAP3K9 BOLA1 TBC1D12 GOPC TMEM134 IL27 C6orf132 TRIM35 CIZ1 IFNLR1 NUTM2A TSR1 EMP3 CACNB1 C7 GUCA2A NECTIN2 ATMIN PDIA6 PDE4D FBXO3 RBM33 DHX30 PLPPR3 RGL2 POTEJ TSPYL2 GPIHBP1 MFRP HAP1 AEBP2 CCDC102A P3H3 NDUFV2 HRC CCDC61 CHRDL2 SMYD5 ARHGEF1 MEIOSIN TTLL13 RSPH4A CLCN6 FOXK1 VGF GALR2 PLPP6 SLC10A3 ZRANB1 NCKAP5L USP46 MLLT3 RBM26 FARP1 FBXO31 NUTM2E NEUROD2 SPIRE2 RSBN1L SCAF1 KMT5B SLC24A3 POLA2 PTGDR PCDH10 POTEB2 PSD TULP1 BCAM PCDHB8 HOXB1 SEC24B ZBTB47 MYT1L TRIM6-TRIM34 PTPRE ZNF710 NBR1 PBX2 IRX5 FDX1 LRCH3 SAMD1 PIAS4 NLRP6 PSEN1 PROM2 HIC1 PROX2 DMRT2 DSG2 HNRNPUL2 KLHL34 LHX6 PXYLP1 TSR3 ZBTB22 METRN RNF216 KDM2A DNAJC5 NPDC1 SCUBE2 DMRTA1 AMER1 FBXW7 PLCG2 TAOK2 RNF40 CDCA7L CHRM1 PKD2 GTF3C3 ACTN4 GNPAT SLC4A5 CLEC11A TMUB1 PCDHB15 AXIN2 TESPA1 HOXB3 LMOD2 WDR70 GPR153 GASK1A PTCD2 TRH CDHR5 DNAJC5B LCE2D TMEM92 TTC13 ERICH6 NCBP3 PHOX2B LARP6 RIC3 PCDHB13 SP7 KRTAP3-2 TSKS SPDYE4 KCNK17 ZNF579 TMEM132A RELCH PPP2R2D BMP2K SPDYE1 PPP4R3B HR SLC27A5 MIER1 DDRGK1 NUDT7 FXR2 TMEM121B PAK3 QPCT FBXO22 RBM46 PRKCSH ATP1B4 PLEKHG3 KDM4A EN1 NUTM2B WBP1L BRPF1 SLC34A2 MS4A3 GRIPAP1 COL9A1 HLA-C GSE1 ONECUT3 TRIM41 SLC4A2 EYA1 BCAN PRKAR2A MAP3K7 RIOK3 PPP1R3G MICALL2 ATP6V1A ANKK1 NLRP7 SPRYD3 RBM27 LILRB3 POTEH DCAF8L1 NUDT18 KIF3C ZNF692 RDH13 FKBP8 PARP9 DIXDC1 MYCN SPINK5 CFAP20DC CSPP1 NUTM2D NUTM1 CAMK2B ATN1 RIMBP2 EIF2AK3 E2F4 SSTR3 EFCAB3 PCDHGA10 TTLL12 ARHGAP33 OXER1 MNX1 APLP2 AK7 MINK1 NUTM2F MYSM1 APLP1 BCLAF1 ZFP91 LSM11 SLC75A1 ZC3H15 KRTAP3-3 ZNF316 AMHR2 KHSRP PHF23 SLC4A1AP PRR14 SPDYE16 TSHZ2 CLK2 RCCD1 FAM161A SOX12 CRISPLD2 MS4A1 TRPC6 OCEL1 ADAM33 VARS2 SEMA3E PCDHB3 HS6ST3 HOXD11 ASTL IER5L ANO8 GTPBP6 FBLN2 EMILIN3 DPY19L2 POTEM OSCAR SLC4A3 DCAF8L2 KCTD12 ZBTB4 TMC2 CADPS2 DAXX NKX1-1 GPCPD1 REPIN1 C1QBP PTGER2 CDAN1 ZNF687 PTPN5 ATF5 SPOCK2 POTEB NBPF3 PCMTD1 CD44 SKIC2 CHADL MRPL50 MAP2K5 POLR3E PHF12 RNF25 SSUH2 GPHN WNT2B ZNF219 SPDYE2B POTEG POTEF PAXIP1 TMEM106C FUT2 OTUD5 RABGEF1 SULF1 ZFR RPL17-C18orf32 MORN1 PRSS12 RSPH6A ADRA2B CABP2 PNMA3 PELP1 DSG3 PYGB FCHSD2 SPTLC1 C2orf72 FECH METTL3 PPP1R37 JPH4 NUBP1 BBX SNPH POTEI OSBP MAP3K13 PIP4P2 KIF12 GABBR2 ARSI GPBP1L1 FOXD1 SLAIN1 PLCB2 ECM2 GCGR MAPK8IP2 PPP1R15B MKRN3 VSIG10 PHF8 SEPTIN9 PACS2 LIMD1 ANKRD13D PDE4A BEGAIN GPR37 MDM2 SENP3 POTED TIE1 HS3ST6 EPAS1 LAPTM4B SAMD7 CABLES1 PCDHGC3 CERK VASP PPP6R1 TPRN STK25 IFNL1 KCNA4 MS4A4A POTEB3 CHIC1 RNF39 CD46 C3orf80 ERBB3 PABPN1 INKA1 MSH5 TATDN2 PUS10 SWT1 FOXD4L1 FOSB DNAJB2 CSRNP3 PROCA1 BCL2L12 KDM4F PPP4R3C ILDR1 KRI1 TBC1D2 TK2 HDGF LHX8 SLC39A7 CFH SLC24A1 REM2 KCNH8 ZBTB3 ZNF454 RBM42 IRF6 DCAF8 CHGA PPP4C THSD4 PLCD3 SH3D19 TYW1B ARIH1 SOWAHB SPDYE6 PDCD7 FAM217B PCDHGA4 EVX2 KDM4C UPF1 MARVELD3 ZBTB12 MAMSTR DPYSL4 CREBZF CFAP44 NPM3 NPM1 OAT ZMYND10 SPDYE2 ADGRD1 POTEE STAC3 FAM117A PADI6 TUSC1 KCNV2 AKT1S1 ZDHHC16 COLQ L3MBTL3 PRIM1 TRIM66 ZSWIM6 DCBLD2 HOXA2 TSLIG3C GNL3 NBPF26 STAG3

Column: mmc4.xlsx-LINC01727-Prediction_catRAPID
Caption: Supplementary data 4
Genes (100): TOP2A DCAF1 MYO15B TOPBP1 WDR97 LAMC3 ERCC6L2 PHF23 NCAPD3 POLA1 MTCL2 FBLN2 SUPT5H SENP3 WRN PLPPR3 NACAD AEBP2 MROH2B SMARCA4 SMARCA2 OSCAR CEP170 BICRA ABCC9 ARAP1 SNAPC4 CUX2 FANCD2 WDR62 DCAF8L2 FOXD1 EIF4G1 CCDC88B CFTR CC2D2A KIF21A DNAJC5B URB2 TRH FGD5 ATAD2B SYNJ2 TARBP1 ARHGEF11 BAZ1B ERCC6 WIZ TDRD9 MAGI1 TUT7 CCDC180 DNAJC5 NISCH ADAMTS12 HMGXB3 ADRA2B UNC13A CADPS DNMBP GRIN2B PPP6R1 CHIC1 IFT140 RSF1 THOC2 ABCC8 SYNJ1 NUP160 PDS5B RAD54L2 ZNF608 MRC2 ABCA5 BAZ1A TRIM41 CEP164 AQR PIAS4 PBRM1 CYB5R5 CHD1 GAPVD1 RIMBP3B PRDM2 RIMBP3C EIF4G3 ABCA10 CECR2 CHMP7 SHROOM4 CUX1 RIMBP3 CLASP1 RB1CC1 PABPN1 PEG3 NES SCRIB GRIN2A

Column: mmc4.xlsx-AC097532_2-Prediction_catRAPID
Caption: Supplementary data 4
Genes (100): RAD54L2 ABCC9 SHROOM4 TOP2B PEG3 GAPVD1 CFTR DNMBP TRIM41 NISCH MRC2 DNAJC5B CCDC180 PABPN1 CCDC88B SMARCA2 RUSC2 FBLN2 PDS5B ADAMTS12 CUX1 BAZ1A AQR WIZ MYO15B SNAPC4 PRDM2 ABCA5 FHAD1 WDR97 ATAD2B CARMIL1 SYNJ2 HMGXB3 RIMBP3 RIMBP3C POLA1 FGD5 TOP2A UNC13A SUPT5H ABCA10 DNAJC5 SYNJ1 CECR2 RIMBP3B OSCAR TARBP1 FANCD2 RSF1 URB2 WRN IGF1R MAGI1 DCAF8L2 CHIC1 TDRD9 CHD1 WDR62 CHMP7 CC2D2A BAZ1B EIF4G3 THOC2 ABCC8 GRIN2A TUT7 ERCC6 ZNF608 RB1CC1 MTCL2 NACAD CLASP1 PBRM1 GRIN2B ERICH3 DCAF1 NCAPD3 KIF21A MROH2B CEP170 BICRA ARHGEF11 KIF27 CUL7 IFT140 EIF4G1 CADPS NES BIVM-ERCC5 SMARCA4 SCRIB AEBP2 RAPGEF2 TOPBP1 CEP164 LAMC3 FAM9A NUP160 CUX2

Column: mmc4.xlsx-BX005132_2-Prediction_catRAPID
Caption: Supplementary data 4
Genes (100): PEG3 NISCH TDRD9 LAMC3 CSRNP3 TARBP1 SYNJ2 AQR RUSC2 CUX2 MRC2 RB1CC1 TOPBP1 SCRIB DCAF1 GRIN2B DNAJC5B BIVM-ERCC5 UNC13A ABCA5 ERCC6 TRIM41 PRX KIF27 NUP160 HMGXB3 ZNF608 MROH2B WRN CLASP1 PRDM2 ATAD2B TUT7 IGF1R GRIN2A RIMBP3B PABPN1 FGD5 CEP164 EIF4G3 TOP2A NACAD RIMBP3C CUL7 MYO15B MTCL2 URB2 CUX1 DNMBP FANCD2 CC2D2A SUPT5H FBLN2 BAZ1A OSCAR MAGI1 DCAF8L2 POLA1 NCAPD3 THOC2 CEP170 WIZ DNAJC5 RSF1 CHD1 WDR97 ADAMTS12 KIF21A RAD54L2 SHROOM4 EIF4G1 ABCA10 ABCC9 WDR62 ABCC8 CHMP7 SMARCA2 IFT140 BICRA PBRM1 RIMBP3 FHAD1 CFTR NES PDS5B CCDC180 TOP2B CHIC1 KIF21B CECR2 ERICH3 EEA1 CCDC88B ARHGEF11 GAPVD1 CADPS SYNJ1 SNAPC4 SMARCA4 BAZ1B

Column: mmc4.xlsx-DUXAP8-Prediction_catRAPID
Caption: Supplementary data 4
Genes (97): HRC TOP2A ABCC8 CADPS UBTF FAM50A CNGB1 CHIC1 RUSC2 CHMP7 DNAJC5B CLIP1 ERCC6 FKBP8 TTBK1 KANK4 CEP164 DCAF8L2 SMARCA2 SCRIB ZEB1 UTP25 FAM9A PABPN1 NACAD EHMT2 CCDC88B SIN3A HNRNPUL2 CCDC180 NES UNC13A SMARCA4 ARID3C BAZ1A GOLGA3 P3H3 ACIN1 MYO15B CCNB3 SYNJ1 NCAPD3 NISCH TRIM41 RAPGEF2 RANGAP1 EIF4G1 MIER1 ATAD2B DDX10 YTHDC1 DCAF1 TRIM52 ZNF316 CSRNP3 ATP1B4 SCAF1 SHROOM4 SUPT5H SUPT16H CECR2 BAZ1B BICRA KIF27 MTCL2 MROH2B RB1CC1 HIRIP3 DHX57 FBLN2 WRN MYT1 APLP2 NEFL GTF3C3 TDRD9 TNIK BCAN CCER1 PPARGC1B PDS5B WIZ EEA1 ERICH6 CC2D2A PELP1 ITGAE PCGF6 CENPB TRIM26 CLSPN TUT7 CEP162 RSF1 VPS8 ABCC9 NEUROD1

Column: mmc4.xlsx-AP001999_1-Prediction_catRAPID
Caption: Supplementary data 4
Genes (95): POLR3GL BCAN BAZ1B CCNB3 TNIK KANK4 CHIC2 DDX10 ABCC9 SHROOM4 RAB3GAP2 GOLGA3 SMARCA2 CCDC88B SIN3A ZNF326 WRN TRIM52 ZNF777 APLP2 SCRIB SYNJ1 KCNH8 TRIM41 UBTF NISCH CARMIL1 CEP162 HIRIP3 HNRNPU SMARCA4 YTHDC1 CCDC180 RUSC2 FKBP8 ARID3C RAPGEF2 MTCL2 RB1CC1 CECR2 TONSL PPARGC1B TOP2A TTBK1 ABCC8 ATAD2B CLIP1 TUT7 CSRNP3 PABPN1 RANGAP1 MIER1 FAM50A WIZ TRIM26 BAZ1A DCAF8L2 GTF3C3 CUX2 UTP25 FBLN2 CENPB ZNF316 DCAF1 RSF1 FAM9A EEA1 P3H3 CEP164 ACIN1 ERICH6 ATP1B4 PELP1 DHX57 CNGB1 CCER1 NEFL SUPT5H HNRNPUL2 KIF27 HRC MYT1 ZEB1 NACAD MROH2B VPS8 CHIC1 MYO15B SUPT16H IRX6 EHMT2 PCGF6 NEUROD1 ITGAE SCAF1

Column: mmc4.xlsx-TSPOAP1-AS1-Prediction_catRAPID
Caption: Supplementary data 4
Genes (98): EEA1 FAM9A DNAJC5B VPS8 ARAP1 RANGAP1 PPARGC1B ABCA10 TARBP1 SMARCA2 PDS5B SCRIB TRIM41 PCGF6 DNMBP PRDM2 SYNJ1 RB1CC1 HMGXB3 FANCD2 CSRNP3 WRN EIF4G1 MROH2B RUSC2 PRX NES NACAD KIF21B UBTF CCDC88B TNIK SMARCA4 PEG3 SHROOM4 MYO15B DCAF8L2 NCAPD3 CTTNBP2 TOPBP1 CARMIL1 ZEB1 PABPN1 ARHGAP35 CUX2 ABCA5 RAPGEF2 DCAF1 KANK4 ERICH3 CUX1 BAZ1B ERCC6 CCER1 TOP2A CCDC180 RSF1 BIVM-ERCC5 WDR97 HRC URB2 TTBK1 LAMC3 MRC2 ABCC9 CUL7 CADPS WIZ CLIP1 TRIM26 EHMT2 GAPVD1 KIF21A CC2D2A SUPT5H TOP2B CHIC1 RAD54L2 CFTR GOLGA3 WDR62 ABCC8 CEP162 APLP2 TUT7 UNC13A NISCH IGF1R BICRA CECR2 POLA1 MTCL2 ATAD2B BAZ1A TDRD9 FGD5 KIF27 CEP164

Column: mmc4.xlsx-AC087897_2-Prediction_catRAPID
Caption: Supplementary data 4
Genes (96): CACNB1 FOXD4L1 ZNF692 SLC4A2 MSH5 CLEC11A AMER1 ABCB7 HAX1 MIER1 PRR29 PLCD3 SP7 AKT1S1 POLA2 APLP2 SAMD1 C19orf67 SPDYE2 DMRT2 PITPNM1 CIZ1 KCNA4 DNAJC5B EVX2 PROM2 SPINK5 SPDYE2B CHRDL2 SPDYE1 CHIC1 SPOCK2 LHX8 PHF23 GABBR2 DCAF8L2 FBLN2 STAG3 PLEKHG5 REM2 RTN4 TRIM41 RBM42 POTED TRH HOXD11 AEBP2 SCAF1 HNRNPUL2 FOXD1 FKBP8 NPM3 FXR2 ADRA2B SSUH2 PLCB2 RNF39 SPDYE4 SPDYE6 PIAS4 PABPN1 EHMT2 SLC4A1AP RNF216 SENP3 POTEH PRKAR2A OSCAR PPP4R3C MYCN ZNF219 ZBTB12 SLC24A1 C1QBP CSRNP3 ATF5 DSG3 ZBTB22 CAPN15 CREBZF NCBP3 IFNLR1 PLPPR3 GRWD1 CHADL KLHL34 CNKSR2 VASP ZBTB47 PKD2 PIP4P2 FBXO3 DCAF8L1 MAPK8IP2 PPP6R1 ECM2

Column: mmc4.xlsx-AC108727_2-Prediction_catRAPID
Caption: Supplementary data 4
Genes (100): SYNJ2 UNC13A SMARCA4 ATAD2B TARBP1 PIAS4 TOPBP1 FOXD1 DCAF8L2 CCDC180 CHIC1 MSH5 MRC2 TRH CECR2 CHMP7 MAGI1 MAPKBP1 PPP6R1 EIF4G1 GAPVD1 TUT7 ABCC9 FBLN2 NISCH TRIM41 RIMBP3C ABCC10 ADGRL1 EIF4G3 ILDR1 ARAP1 RIMBP3 NES CYB5R5 ERCC6 ILDR2 SENP3 KDM6B CFTR WIZ SCRIB SNAPC4 RB1CC1 PEG3 PABPN1 DISP3 ADRA2B MROH2B SPATA31D1 CC2D2A HECW2 BAZ1B NCAPD3 TSPOAP1 AEBP2 FBXO41 POTED KIF21A PRDM2 ZNF608 RIMBP3B WDR62 URB2 DIPK1C CEP164 CHD1 PHF23 DNMBP IFT140 PDS5B LMTK3 OSCAR SYNJ1 NACAD KIF13A CADPS BAZ1A CLASP1 DNAJC5 SOCS7 KDM4F THOC2 MYO15B DIP2B LAMC3 ARHGEF11 CUX2 SMARCA2 HMGXB3 TDRD9 DCAF1 FANCD2 AQR ABCC8 SHROOM4 BICRA RSF1 DNAJC5B ERCC6L2

Column: mmc4.xlsx-AC007557_2-Prediction_catRAPID
Caption: Supplementary data 4
Genes (100): MROH2B MAGI1 CEP170 CYB5R5 KIF21A NPM1 PABPN1 ATAD2B RIMBP3B NCAPD3 DNAJC5 CEP164 FBXO41 ZNF608 RSF1 ERCC6L2 TOP2A IFT140 GAPVD1 SHROOM4 ILDR1 KDM4F CUX2 FGD5 SYNJ2 FBLN2 SYNJ1 TOPBP1 PEG3 POLA1 SNAPC4 CC2D2A TARBP1 SMARCA2 MAPKBP1 FANCD2 AQR KDM6B GRIN2A DIP2B RIMBP3C CHD1 SCRIB OSCAR ABCC8 TRH PDS5B ABCC9 TDRD9 ABCC10 EIF4G3 CADPS NACAD SHROOM2 BAZ1A TSPOAP1 KIF13A EIF4G1 NES ADGRL1 DCAF8L2 THOC2 WIZ TRIM41 CFTR DCAF1 AEBP2 LAMC3 CCDC88B CHMP7 NISCH CCDC180 WDR62 MRC2 RIMBP3 CLASP1 ERCC6 HMGXB3 DNAJC5B ARAP1 GRIN2B BAZ1B DNMBP MTCL2 RAD54L2 TUT7 ARHGEF11 URB2 SMARCA4 LMTK3 BICRA DIPK1C PRDM2 PBRM1 WDR97 RB1CC1 UNC13A CECR2 MYO15B HECW2

Column: mmc4.xlsx-AC090377_1-Prediction_catRAPID
Caption: Supplementary data 4
Genes (99): ABCA5 ATAD2B MROH2B URB2 EIF4G3 WDR62 CCDC88B IFT140 CFTR DCAF1 RSF1 TDRD9 SYNJ1 DCAF8L2 GAPVD1 GRIN2A PBRM1 NISCH NCAPD3 DNAJC5B CEP162 PRDM2 ADAMTS12 KIF27 CADPS ABCC8 NES ABCC9 FAM9A KIF21A EIF4G1 DNMBP CTTNBP2 FBLN2 TARBP1 TOPBP1 MYO15B SCRIB GOLGA3 WRN FGD5 TOP2A BIVM-ERCC5 CSRNP3 ABCA10 MTCL2 TOP2B TNIK SMARCA2 RB1CC1 CARMIL1 FHAD1 TUT7 KIF21B WDR97 WIZ BAZ1B TRIM41 CUX1 PEG3 PABPN1 RAD54L2 EHMT2 CHMP7 UNC13A ZNF608 SYNJ2 GRIN2B CUX2 BICRA SNAPC4 MAGI1 CCDC180 EEA1 SUPT5H THOC2 CHIC1 MRC2 PRX CECR2 AQR SMARCA4 CEP164 ERICH3 RUSC2 POLA1 RAPGEF2 NACAD LAMC3 PDS5B UBTF CC2D2A BAZ1A HMGXB3 IGF1R ERCC6 SHROOM4 CUL7 FANCD2

Column: mmc4.xlsx-LINC02060-Prediction_catRAPID
Caption: Supplementary data 4
Genes (96): DSG3 RNF216 SPDYE2B SCAF1 PROM2 CAPN15 ADRA2B PIAS4 TSPYL2 NPM1 ZBTB22 TRH PAK3 FARP1 NPM3 SPDYE2 DCAF8L1 PHF23 SP7 MNX1 POTEH PITPNM1 ZNF219 CLEC11A CSRNP3 ZNF579 CACNB1 PABPN1 HAX1 FOXD1 DNAJC5B ABCB7 RNF39 AEBP2 CREBZF MYCN PIP4P2 SPDYE6 C1QBP MSH5 POLA2 PPP6R1 CNKSR2 FKBP8 AKT1S1 SSUH2 ZBTB12 CHIC1 GRWD1 EHMT2 STAG3 PHF12 SLC4A1AP PPP4R3C APLP2 OSCAR FXR2 PLPPR3 ZNF692 HOXD11 KCNA4 NUBP1 MAPK8IP2 ZRANB1 ZBTB47 CD44 REM2 EVX2 GABBR2 POTED VASP HNRNPUL2 SPDYE1 FOXD4L1 C19orf67 CHRDL2 NCBP3 CLCN6 ATF5 SLC24A1 SPDYE4 FBXO3 SAMD1 SPINK5 SLC4A2 SENP3 RASEF MIER1 PRR29 DMRT2 PLCD3 PLEKHG5 RBM42 FBLN2 PRKAR2A CHADL

Column: mmc4.xlsx-LINC00969-Prediction_catRAPID
Caption: Supplementary data 4
Genes (100): PDS5B TUT7 ARAP1 FBLN2 DNMBP GRIN2B URB2 RUSC2 NUP160 SCRIB TARBP1 CHMP7 AQR CUX2 CFTR TRIM41 PBRM1 MRC2 EIF4G1 CEP164 FANCD2 DCAF1 DNAJC5B SHROOM4 MYO15B CECR2 ZNF608 THOC2 CYB5R5 CCDC180 IFT140 CLASP1 NCAPD3 HMGXB3 RIMBP3C WIZ MTCL2 ABCC9 IGF1R MAGI1 CARMIL1 ABCA10 KIF21A RSF1 TOP2A SMARCA4 TOPBP1 UNC13A FGD5 ADAMTS12 GRIN2A ABCA5 ABCC8 PEG3 BIVM-ERCC5 CC2D2A LAMC3 PRDM2 CEP170 SUPT5H NES RAD54L2 TDRD9 WDR62 ERCC6 SYNJ2 CUL7 BAZ1B RIMBP3 BAZ1A WRN ARHGEF11 TOP2B POLA1 NISCH ATAD2B BICRA ERICH3 CADPS OSCAR RB1CC1 GAPVD1 WDR97 CHD1 FHAD1 CUX1 DNAJC5 SMARCA2 PABPN1 DCAF8L2 NACAD SYNJ1 MROH2B KIF27 SHROOM2 CCDC88B ERCC6L2 EIF4G3 SNAPC4 RIMBP3B

Column: mmc4.xlsx-AC103740_1-Prediction_catRAPID
Caption: Supplementary data 4
Genes (97): RSF1 ITGAE SLC24A1 HRC PABPN1 CDK11A NACAD EEA1 CCDC88B RANGAP1 CLIP1 BCL11A CSRNP3 MROH2B PCGF6 ARID3C TRIM52 NPM1 ZBTB47 ABCC9 ATAD2B PPP1R15A STAG3 TRIM26 CEP164 SLC4A1AP SUPT5H GRWD1 MTUS2 GOLGA3 TRIM41 ZEB1 ERICH6 DCAF1 CNGB1 PELP1 TUT7 FAM9A PLPPR3 ZNF777 ZNF316 PPARGC1B PLEKHD1 CHMP7 MYO15B ACIN1 APLP2 RTL5 YTHDC1 TNIK NEFL ESF1 CCER1 HNRNPUL2 POLR3GL TTBK1 CCDC180 CHIC2 NISCH FAM50A TONSL ZNF326 BAZ1A CANX NEUROD1 SMARCA2 BAZ1B RB1CC1 SMARCA4 DCAF8L2 KCNH8 TSPY4 DAXX UTP25 CECR2 MYT1L FBLN2 CEP162 CHIC1 CENPB EHMT2 ATP1B4 CHGA UBTF CLSPN TOP2A CFDP1 NEFM SCRIB KIF27 BCAN SHROOM4 TSPY10 ARID4B WRN P3H3 NCAPD3

Column: mmc4.xlsx-AC080038_2-Prediction_catRAPID
Caption: Supplementary data 4
Genes (100): ZNF608 ARHGEF11 PBRM1 POLA1 NACAD NCAPD3 SHROOM2 CFTR UNC13A TOP2B CHD1 OSCAR SNAPC4 PRDM2 ABCC8 TRIM41 WIZ MROH2B CADPS AQR CECR2 PABPN1 BIVM-ERCC5 MRC2 DCAF8L2 SMARCA2 ERCC6L2 LAMC3 PDS5B CLASP1 ADAMTS12 TDRD9 WRN ABCC9 TOPBP1 ABCA10 SHROOM4 URB2 IFT140 BAZ1A RSF1 CHMP7 HMGXB3 RB1CC1 MTCL2 DNAJC5B RIMBP3C THOC2 EIF4G1 PRG4 CEP170 RUSC2 FANCD2 KIF21A MYO15B ARAP1 DNAJC5 CUX2 ABCA5 GRIN2B RAD54L2 KIF27 FBLN2 GAPVD1 PEG3 NES FHAD1 CEP164 SYNJ2 CUX1 WDR97 EIF4G3 GRIN2A NISCH WDR62 SMARCA4 DCAF1 CCDC88B TUT7 FGD5 DNMBP BICRA TOP2A RIMBP3B ERCC6 RIMBP3 TARBP1 BAZ1B CCDC180 SYNJ1 CYB5R5 NUP160 SUPT5H MAGI1 IGF1R SCRIB ERICH3 CC2D2A ATAD2B CUL7

Column: mmc4.xlsx-CASC2-Prediction_catRAPID
Caption: Supplementary data 4
Genes (98): KANK4 ABCC8 IGF1R ANO8 SHROOM4 NES ZEB1 EHMT2 CCDC180 PABPN1 SUPT16H CADPS CEP164 DCAF1 DNAJC5B ZNF316 SMARCA2 CHIC1 NEUROD1 YTHDC1 FAM9A ATP1B4 SUPT5H SMARCA4 CC2D2A TSHZ2 RUSC2 GOLGA3 CEP162 EIF4G1 BCL11A PPARGC1B PEG3 SCAF1 PCGF6 MYT1 MIER1 CLIP1 RANGAP1 RSF1 CENPB SYNJ1 TTBK1 TUT7 CFTR RAD54L2 ATAD2B ABCC9 UBTF EEA1 GTF3C3 P3H3 ERICH6 APLP2 BCAN BAZ1A ANP32E BICRA TOP2A KIF27 RAPGEF2 TRIM41 UTP25 NCAPD3 CCER1 TRIM26 CECR2 TNIK ACIN1 CCDC88B DCAF8L2 VPS8 FAM50A UNC13A WRN FKBP8 CUX2 CSRNP3 HNRNPUL2 ARID3C ITGAE BAZ1B WIZ MROH2B PRKCSH CARMIL1 MTCL2 TOP2B MYO15B CUX1 NISCH NACAD HRC SCRIB PELP1 RB1CC1 FBLN2 TDRD9

Column: mmc4.xlsx-LINC00898-Prediction_catRAPID
Caption: Supplementary data 4
Genes (100): THOC2 ADAMTS12 DCAF8L2 TRIM41 CEP170 RSF1 RUSC2 TOP2A URB2 NUP160 FANCD2 PDS5B NCAPD3 NES FHAD1 ABCC8 DNMBP SMARCA4 EIF4G1 ERICH3 RAD54L2 ABCC9 BAZ1B SNAPC4 MRC2 TARBP1 CECR2 BAZ1A KIF27 ARAP1 RB1CC1 MTCL2 PBRM1 WIZ MYO15B CUX1 BIVM-ERCC5 FBLN2 DCAF1 WDR97 CHD1 WDR62 SCRIB SHROOM4 DNAJC5 CADPS GAPVD1 CC2D2A ABCA5 ERCC6 WRN LAMC3 KIF21A NACAD DNAJC5B IFT140 SMARCA2 RIMBP3C RIMBP3B EIF4G3 MAGI1 RIMBP3 CCDC180 SYNJ2 PRDM2 CCDC88B BICRA OSCAR SYNJ1 HMGXB3 CYB5R5 PABPN1 ATAD2B TOP2B MROH2B PEG3 SUPT5H SHROOM2 CHMP7 GRIN2A TOPBP1 CLASP1 ARHGEF11 FGD5 UNC13A TUT7 ABCA10 TRH AQR IGF1R CEP164 NISCH GRIN2B ZNF608 CFTR CUL7 TDRD9 ERCC6L2 CUX2 POLA1

Column: mmc4.xlsx-AL592295_4-Prediction_catRAPID
Caption: Supplementary data 4
Genes (99): RSF1 MYO15B SYNJ2 SMARCA4 CFTR MAGI1 CUX1 UBTF GOLGA3 CUL7 CADPS URB2 EIF4G1 NACAD KIF21B SHROOM4 MTCL2 ERCC6 CARMIL1 AQR WDR97 SCRIB PBRM1 IGF1R FGD5 PDS5B SMARCA2 RUSC2 ADAMTS12 NCAPD3 BIVM-ERCC5 EFCAB5 GRIN2B SNAPC4 TOPBP1 PEG3 CSRNP3 NISCH DNAJC5B PABPN1 CEP162 CC2D2A MROH2B KIF27 WDR62 TOP2B BICRA UNC13A NES GRIN2A ERICH3 HMGXB3 CECR2 DCAF1 TNIK KIF21A GAPVD1 DCAF8L2 FHAD1 CUX2 MRC2 IFT140 RB1CC1 ABCC8 ABCA10 PRDM2 PRX EIF4G3 CEP164 BAZ1B POLA1 WIZ TRIM41 WRN SUPT5H ATAD2B CTTNBP2 FANCD2 SYNJ1 LAMC3 ABCA5 DNMBP TARBP1 EEA1 TOP2A ZNF608 NUP160 RAPGEF2 CCDC180 KIAA0586 THOC2 ABCC9 CCDC88B BAZ1A RAD54L2 FAM9A CHIC1 TUT7 TDRD9

Column: mmc4.xlsx-SRGAP2-AS1-Prediction_catRAPID
Caption: Supplementary data 4
Genes (98): BCL11A TUT7 ATAD2B TRIM41 EIF4G1 BCAN GTF3C3 HRC ZNF316 BIVM-ERCC5 RAPGEF2 EEA1 UBTF NEFL CCDC88B PELP1 ACIN1 ANP32E SCAF1 TNIK NISCH VPS8 NEUROD1 MYO15B PCGF6 DCAF8L2 WIZ MYT1 BAZ1A TSHZ2 FKBP8 NACAD TOP2B CLIP1 FANCD2 SUPT5H CFTR CEP164 PRKCSH CUX1 RB1CC1 PRDM2 DNAJC5B CCDC180 HMGXB3 CCER1 RUSC2 SUPT16H DHX57 SMARCA2 UNC13A GOLGA3 TTBK1 YTHDC1 CC2D2A PEG3 ITGAE CEP162 DCAF1 MIER1 APLP2 PPARGC1B NCAPD3 MTCL2 FANCI ERICH6 HNRNPUL2 TOP2A KIF21B SCRIB EHMT2 NES ABCC9 CLSPN ABCC8 MSH5 BICRA SYNJ1 KCNH8 CSRNP3 RSF1 RANGAP1 CENPB RBM19 TRIM26 FAM9A BAZ1B ZEB1 LAMC3 SMARCA4 SHROOM4 CADPS WRN CECR2 MROH2B PABPN1 UTP25 CHIC1

Column: mmc4.xlsx-AC064799_2-Prediction_catRAPID
Caption: Supplementary data 4
Genes (99): PEG3 MYO15B MROH2B CSRNP3 WDR62 ABCA5 RB1CC1 WRN CECR2 CHIC1 PRDM2 FHAD1 UNC13A TOP2A SMARCA2 SYNJ2 CHMP7 ERICH3 TRIM41 THOC2 CCDC88B SUPT5H WIZ ATAD2B CCDC180 BAZ1B BAZ1A TOP2B NACAD PABPN1 CUL7 CC2D2A IGF1R MRC2 AQR SHROOM4 MAGI1 RSF1 SYNJ1 BICRA CFTR KIF21A EIF4G1 TUT7 URB2 TDRD9 CEP164 GOLGA3 KIF21B RUSC2 FANCD2 CTTNBP2 BIVM-ERCC5 ADAMTS12 RAPGEF2 TNIK EHMT2 ABCA10 FAM9A DCAF8L2 CUX1 CHD1 ABCC9 TOPBP1 EIF4G3 ERCC6 CEP170 ABCC8 POLA1 GRIN2B SCRIB NCAPD3 EEA1 GRIN2A SMARCA4 PBRM1 NISCH MTCL2 CARMIL1 ZNF608 DNMBP DNAJC5B LAMC3 IFT140 KIF27 CUX2 SNAPC4 FGD5 GAPVD1 NES DCAF1 WDR97 UBTF TARBP1 RAD54L2 PRX CADPS PDS5B HMGXB3

Column: mmc3.xlsx-AL360012_1-Prediction_catRAPID
Caption: Supplementary data 3
Genes (488): TIAM1 TIMELESS KLHL34 CCDC39 KDM2B NINL UPF2 YJU2 IGF1R ARHGEF11 DAPK1 FRAT2 L1TD1 YY1AP1 NCOA3 UACA PLXNC1 ANP32B IRX3 NPM2 SLC24A1 KIF3A DDX10 SETD5 FYCO1 NEFM IRX6 FTSJ3 NFKBIB SALL2 ZBTB4 NEFL SPATA31E1 NASP USP19 CCNB3 PTMS EIF4G3 CREBRF TMEM51 RNF123 TUT7 MRS2 CASKIN1 BBX TRMT2A SASS6 AKNA BECN1 HFM1 PDE3B HNRNPUL2 EIF2AK4 NPC1L1 CFAP210 CLEC17A PDE4C DCAF11 NISCH EHMT2 SLC20A2 ESPN TPM2 SYNJ1 PPM1G CLIP1 TAF3 ZMYM3 ANP32E MYO15B NLRP13 SCAND3 KIF27 TTBK1 CFAP43 ATAD2B FEZ1 KDM5D FAM193A MYBBP1A HSP90AB1 IFT38 NCOA1 CLCN1 RAB3GAP1 CHIC1 PDCL3 GTF3C3 PDE3A ZBTB47 ZNF500 EXOC6 DDRGK1 TOP2B RPRD2 CALCOCO1 FRAT1 LRPPRC ADGB SMARCA2 DNMT1 NBR1 ZNF692 SYCP1 UBTF BICRA PDCL2 TRPM1 MYT1L KTN1 PLEKHH2 TRIM26 CSPP1 GABPB1 DYNC1I1 KCNH8 NUCLEOLIN FAM43A PLEKHG5 SLK LETM1 WASHC2A HSCB TCERG1 MAP7D2 CEP164 ZSCAN20 GAPVD1 CUX2 LAMC1 NKTR KDM6B PNISR ABCA10 PDZRN4 AAMP BIVM-ERCC5 RSPH6A BAZ1A HNRNPU NUDC SMC5 HIRIP3 MCM5 PDLIM2 SCAPER AQR CFAP65 CROCC2 SNX21 EEA1 GOLGA2 EFCAB5 RRP1 C22orf23 WDR43 CLSPN EIF5B TRIM41 MYOM3 USP35 TONSL PRDM15 ANO8 SUPT16H CTR9 GCC2 ZNF326 DCAF8L2 TMC1 DIAPH3 ATAD2 RALBP1 THOC2 SHROOM2 DNTTIP2 DROSHA INSR RANGAP1 TSPYL1 UVSSA SCRIB MYRIP SMARCA4 MTUS2 GOLGA6L2 NAP1L5 MS4A1 CANX GTF2F1 CCDC144A FAM9B UQCRHL ABCC8 PHLDB1 ADGRL2 MTERF4 EHBP1L1 BAZ1B CEP162 SYNM IBTK BLTP3B WRN PTPRK SAMD9 PLIN1 YEATS2 PMFBP1 CFTR MBD3 SNAPC4 IPO4 GBP4 UQCRH LRRC9 RCAN3 BCL11B PRKCSH R3HCC1 PRIMPOL NCAPD3 ANP32A FANCI ROCK2 ACIN1 CCER1 CCDC66 CAMSAP2 SHROOM4 POLR1A FGD6 MYT1 KDM5B ANTXR1 BCL11A DNAJC2 NEUROD1 PIK3C2G ERICH6 HSPA5 CHAF1A CCDC7 KIF21A PHF14 FAM161A ANKRD30A FAM9A KIF15 PELP1 MSH5 BRPF3 CARMIL1 CLASP1 KIF14 ZHX1 SCAF1 RBM19 CHMP5 RALGAPB MPHOSPH9 KANK4 NUCB2 TRIM52 LRRIQ1 RUSC2 BACH2 GOLGA3 TEX14 SYAP1 APLP2 TSHZ2 EIF3A PRKRIP1 SKOR2 ARX RAB3GAP2 NAP1L2 TERF1 SLC4A3 MIA2 KLHL40 TOP2A FGD5 ZNF445 NCBP3 EPRS1 GSE1 POGK PPP4R2 ZMYM4 NUP160 ZNF608 NAIP HMGN5 ABCC9 ITSN2 TRAK2 BLTP3A RERE BTBD8 MAPK8IP3 UGGT2 SIN3A CC2D2A CPAP SMG6 RRP9 ERBB4 PANK2 C8orf34 DMTN CEP170 ABCC2 NLRP1 CUX1 FAM184A CALD1 SMAP1 CSRNP3 DDIT3 RRAGD NES RIPK4 KIF21B NOL7 PZP PPP1R15A CCDC18 PRX AXDND1 GLIPR1L2 ZMYND15 MRE11 ROCK1 BRD4 MAPKBP1 MTCL2 TNNT2 BCORL1 KIF20A VGF RTL5 RSF1 ARHGAP35 RRBP1 EIF4G1 PCGF6 PDE4A YTHDC1 ARHGEF12 TBC1D2 RGS3 CCDC180 MAP3K1 TRIM44 HECW1 GRIN2B MIER1 CCDC136 UTP25 CGNL1 CECR2 FKBP8 PRDM4 TBC1D32 ZKSCAN5 ERICH6B TNIK UBE2Q2 ZEB1 USP47 FHOD3 BRD2 DHX29 HSP90AA1 CTTNBP2 FAM13B GZF1 CDK11B FHAD1 ABCA5 TNPO1 ZNF521 RAPGEF2 NBPF8 FGD1 ZFTA NACAD LAS1L PARD3 CCDC88B TCOF1 PODXL2 FMN1 IL27 CCDC184 ITGAE IPO9 HMGXB3 GRPEL1 ERICH3 GTPBP4 RB1CC1 DCAF1 CCER2 MBD5 CFAP44 RWDD1 FSD2 NBPF1 BLM CENPB RTN4 KIAA2012 CNGB1 SLFN5 PAK3 KIF7 WIZ ISY1 CDK11A RSPH4A NCOA2 DAXX VSIG10 BCAN PEG3 VPS8 PKNOX2 HS1BP3 OFD1 MSN RBM10 PTPN23 PPP4R3B SUPT6H CNTLN PLEKHH1 WASHC2C STAC3 UTP14C TPM3 DENND4B KDM5C L3MBTL2 SCAF11 CRACD DHX57 ARID4B MCM4 DEK PPARGC1B TAF7L PNN HRC PCF11 CIZ1 COL17A1 NGEF UNC13A TEX2 EIF4G2 PRDM2 KIF16B ZNF316 NOP58 GOLGA6L22 GTF2E1 ANKRD30B XRCC6 VIRMA FAM50A CENPQ SUPT5H PDIA4 POLA1 B4GALNT3 CHRM1 PPP1R9B WDR97 CRBN ARHGAP31 ZSCAN30 RBM25 ARAP1 CUL7 MROH2B

Column: mmc3.xlsx-ZNF436-AS1-Prediction_catRAPID
Caption: Supplementary data 3
Genes (492): CEMIP2 CEBPA THEMIS LAMC3 TRIM26 ASXL1 ABCA10 ALK TDRD9 NPHP4 BCAN PLPPR3 GRIN2B PLCH2 TET3 MAST1 PCGF6 ROCK1 CCNB3 PREX1 CUX1 NOS1 ARHGAP31 SETBP1 IQGAP3 ERCC6L2 TECPR2 TRIM41 RAD54L2 DIPK1C APLP2 FRMPD1 ANKRD30A IFT172 DNAJC5 MET PTPRT SETD1B RPGRIP1L ADGB PREX2 PPP1R15A CDC42BPA NWD1 TMEM132E PLA2R1 SPATA31D1 KDM2A UGGT2 C14orf93 CDK13 EFCAB6 HECW1 RNF17 SPAG9 RIMBP3C BIVM-ERCC5 PRAM1 DRC8 CHD1 JPH4 LTBP4 PRDM2 NUP153 NPM1 DMRT2 POGK KIF27 DCAF8L2 PLXNC1 CFTR UGGT1 DROSHA HSPA2 NLRP1 NCOA3 NBPF1 ARHGEF12 XIRP1 ABCC1 POLA1 RAB3GAP2 LTK ZNF518A MYO3A ABCF1 ADGRB3 KIF13A DCAF11 AEBP2 MAPKBP1 ATP7A IFT140 SYCP2 XRN1 WAPL TSPOAP1 CUX2 FHOD3 ADGRL2 CCDC141 TRAK1 SIN3A ZMYM3 ZNF777 RICTOR GPATCH8 SLC26A8 PPP6R1 NRXN1 NEXMIF ABCC3 BAZ1A CLIP1 PPRC1 ZMYM4 DNAJC5B ARHGAP5 TCOF1 FGD6 EIF4G3 PEG3 WDR62 UNC13A ZNF644 NEUROD1 FAM9A ACIN1 EHBP1L1 PDS5B DENND4B ADGRF5 NCOA1 SYNJ2 MRC2 WDR97 LRRC9 MAP3K4 ARHGEF28 MAP3K1 AFAP1 GLI2 STK26 HRC ABCA8 PTCH1 PLEKHD1 ERICH3 TXNDC2 PRX PIK3R4 TRH KIAA1210 BLTP3A CC2D2A GAPVD1 TSPY4 TIMELESS DNMT1 CARMIL1 DAPK1 CLASP1 TARBP1 TOP2B BCORL1 NBPF8 PTPRK FAM50A CSRNP3 HFM1 GCC2 FAM135A CAMSAP1 GPRASP1 HECW2 DIP2B NUTM2D CEP162 CAMSAP2 SNAPC4 IQGAP2 RIMS2 RAPGEF6 EFCAB5 PLB1 ROCK2 SLC4A1AP L3MBTL2 PTPN23 ARAP1 HNRNPM CEP152 ERBIN CROCC2 KIF14 KIF15 TONSL ZNF142 VGF RIMBP3 CCDC18 NAIP NUP155 RALGAPB MSH6 SETD5 ABCC9 MROH2A TOPBP1 LAMC1 IQSEC2 PTPRG ABCC2 CEP170 TNR GGT6 WIZ ANKRD50 NPAT LRRIQ1 ARID4B URB2 FBXO31 KIF21B KDM5B KIDINS220 BAZ1B PBRM1 DISP1 KDM5D RB1CC1 GEMIN5 GRWD1 PCF11 RAPGEF2 SCAF11 IGF1R CDC42BPB TUT7 MTCL2 SIGLEC1 KNDC1 MYO5C PRAG1 LRRC7 COL17A1 ZC3H13 TRIM52 CHIC1 TRO DCAF1 ADGRB1 KCNA6 GOLGA3 MYO15B ZFYVE16 NACAD KDM5A KIF21A PHLDB1 SHROOM4 SLIT1 FAM135B A2M EIF2AK4 RANGAP1 CERK MAGI3 MIA2 MLEC PRG4 PTPRM TTBK1 HDGF ADAMTS13 BICRA C19orf44 KATNIP NEO1 PPARGC1B CNTLN CD109 ABCC11 CHD2 ZFYVE9 POLR1A BTBD8 DHX57 MYT1L ERCC6 RRBP1 FGD5 MAGI1 ITGAE C3 ABCA6 ABCC10 KDM5C P3H3 YEATS2 FMN1 PTPRU ZNF335 CDK11A CTTNBP2 KDM6B DEPDC5 NISCH CASKIN1 RERE KANK4 ARID3C ADGRL3 SIRT1 PROSER2 PIK3C2G SAMD9L AMOTL2 RBM33 MYO5B MPHOSPH9 DIP2C NKTR WASHC2C RUSC2 EPRS1 RSF1 TMEM94 IQGAP1 ARHGAP23 CLSPN RGL3 CHMP7 SHROOM2 TIAM1 CEP170B NRXN3 OSCAR FANCD2 LMTK3 AQR ABCC8 CECR2 ATP10A TSPY10 KIAA0586 NCAPD3 RAPGEF3 AGL MYOM2 PKD2 TEX14 ARAP3 ABCA5 SAMD9 CCDC88B KIF1B PLEKHH2 NCOA2 ARMH4 DUOX2 CPS1 SMARCA4 RIMBP3B SCAPER SENP3 MBD5 STAC3 CADPS NUP160 CARMIL2 MROH2B NES FBLN2 CCDC144A CHGA A2ML1 MLH3 TUT4 SPHKAP CARD11 UNC13B IDI1 ATAD2B HNRNPUL2 KCNH8 MED14 STRC ARHGAP35 STAG3 BLTP3B KDM4F TNIK CEP164 HMGXB3 AKNA MYOM3 VPS8 PPL WRN CLTCL1 DHX29 SMARCA2 CFDP1 PZP UBTF PLEKHG1 ANKRD30B SETD1A ZNF608 SHOC1 ADGRL1 ROBO2 ITSN2 ABCC5 SKIC3 TRPM2 CLTC PIK3C2B ADAMTSL3 PLEKHH1 ADAMTS12 MROH1 RIMS1 SYNM UACA MADD NEURL4 CUL7 KANK1 SIPA1L2 SUPT6H TOP2A DLC1 TBX22 SYNJ1 TRPM1 ATP10B FANCA FOXD1 MAGI2 CFAP65 EEA1 RSPH4A SUPT5H PRDM15 PABPN1 WDR7 EID1 CFAP70 ZNF326 ARHGEF40 RPRD2 EIF4G1 LMTK2 ANKLE2 SCRIB CHIC2 SLC52A1 EHMT2 ATP1B4 ASXL2 TMEM131L ABCA9 DNMBP DIP2A CYB5R5 FHAD1 MTUS2 ADCY10 FYCO1 YTHDC2 LRPPRC UBR1 GRIN2A SAFB2 ESF1 POGZ SPATA31E1 INO80 CFAP74 CCER1 CCDC180 TRAPPC8 VWDE ARHGEF11 KIF3B SHANK2 NCKAP5L CFAP43 ARHGEF5 THOC2
